Paper: PMC8520451
Gene lists read by software from the paper's tables and supplementary files (Rummagene). Names were converted to human gene symbols, whatever the organism studied; row order is not kept.

Column: ijgm-14-6661.nxml--Gene
Caption: further reduce the number of genes. Finally, 11 genes were used in our model (**Table 2**)  Multivariate Cox Analysis of Risk ModelsAPOL6ENPP2ETS1GZMAMX2NLRP3ROCK2SDSSIRPGSTAT1ZBED2
Genes (11): APOL6, ENPP2, ETS1, GZMA, MX2, NLRP3, ROCK2, SDS, SIRPG, STAT1, ZBED2
